Source: Rummagene, which extracts columns of genes from supplementary tables. Genes are given as human symbols even where the study used another organism, and not in the table's order.

Genes (18): C5AR1, CCR7, CD14, CD19, CD207, CD274, CD33, CD83, CD86, CLEC4C, FCGR1A, FCGR3B, IL3RA, ITGAE, MRC1, NCAM1, PTPRC, THBD
Column: 41467_2026_75748_MOESM1_ESM.pdf-0-Target

Genes (601): A1BG, A2M, ACAA1, ACAA2, ACTA2, ACTB, ACTN1, ACTN4, ACTR2, ACTR3, ACY1, ADH1A, ADIPOQ, AFM, AGR2, AGT, AHNAK, AHSG, ALB, ALDH1A1, ALDOA, ALDOB, AMBP, AMY2A, ANG, ANGPTL3, ANPEP, ANXA1, ANXA2, ANXA5, APCS, APMAP, APOA1, APOA2, APOA4, APOB, APOC1, APOC2, APOC3, APOC4, APOD, APOE, APOF, APOH, APOL1, APOM, APP, ARF3, ARF4, ARHGAP1, ARHGDIA, ARHGDIB, ARPC3, ARPC4, ASL, ATP5F1A, ATP5F1B, ATRN, AZGP1, AZU1, B2M, B4GALT1, BASP1, BCHE, BHMT, BLVRB, BPIFB1, BTD, C1QA, C1QB, C1QC, C1R, C1RL, C1S, C1orf56, C2, C3, C4A, C4B, C4BPA, C4BPB, C5, C6, C7, C8A, C8B, C8G, C9, CA1, CA3, CAD, CALD1, CALM1, CALR, CAMP, CAP1, CAPN1, CAPNS1, CAPS, CAPZA1, CAPZB, CAT, CAVIN2, CCL14, CCL18, CCT2, CCT3, CCT4, CCT6A, CCT8, CD14, CD163, CD40LG, CD44, CD5L, CDC42, CDH1, CDH2, CDH5, CDHR2, CELA2A, CES1, CETP, CFB, CFD, CFH, CFHR2, CFHR3, CFHR4, CFHR5, CFI, CFL1, CFP, CHGA, CHI3L1, CHL1, CKM, CLEC3B, CLIC1, CLTC, CLU, CNDP1, CNN2, COL18A1, COL1A1, COL6A3, COLEC10, COLEC11, COMP, CORO1A, CORO1C, COTL1, CP, CPB2, CPN1, CPN2, CRISP3, CRP, CRTAC1, CSF1R, CSRP1, CST3, CTSD, CTSG, DAG1, DBH, DCD, DCXR, DDOST, DDTL, DDX39A, DDX5, DEFA1, DHX9, DNM1L, DPP4, DYNLL1, ECM1, EEF1A1, EEF1D, EEF1G, EEF2, EFEMP1, EHD1, EHD3, EIF4A1, EIF5A, ELANE, ENO1, ENPP2, EZR, F10, F11, F12, F13A1, F2, F5, F7, F9, FABP1, FABP4, FAH, FAM184A, FASN, FBLN1, FBLN5, FBP1, FCGBP, FCGR3A, FCN2, FCN3, FERMT3, FETUB, FGA, FGB, FGG, FGL1, FLNA, FN1, FTL, FUCA1, FUCA2, GANAB, GAPDH, GC, GDI1, GDI2, GGH, GLIPR2, GOLM1, GOT1, GP1BA, GP1BB, GPI, GPLD1, GPX3, GSN, GSR, GSTM5, GSTO1, GSTP1, H1-2, H1-5, H2AC4, H2AZ1, H2BC11, H2BC12, H3C1, H4C1, H6PD, HABP2, HBA1, HBB, HBD, HBG1, HGFAC, HNRNPA1, HNRNPA2B1, HNRNPC, HNRNPD, HNRNPH1, HNRNPK, HNRNPU, HP, HPD, HPX, HRG, HSP90AA1, HSP90AB1, HSP90B1, HSPA1A, HSPA8, HSPA9, HSPB1, HSPD1, HSPE1, HSPG2, HTRA1, HYOU1, IARS1, ICAM1, ICAM2, IDH1, IGF2R, IGFALS, IGFBP2, IGFBP3, IGFBP4, IGFBP6, IGK, IGLL1, IL1RAP, ILK, IMPDH2, INHBC, ITGA2B, ITGB3, ITIH1, ITIH2, ITIH3, ITIH4, JCHAIN, KLKB1, KNG1, KRT1, KRT10, KRT14, KRT17, KRT18, KRT19, KRT5, KRT6A, KRT6B, KRT8, KRT9, LAMP2, LAP3, LASP1, LBP, LCAT, LCN2, LCP1, LDHA, LDHB, LGALS3BP, LILRA3, LIMS1, LMNA, LPA, LRG1, LRRFIP1, LTA4H, LTBP1, LTF, LUM, LYVE1, LYZ, MAN1A1, MAN2A1, MAPRE2, MASP1, MASP2, MB, MBL2, MBP, MDH1, MMP2, MMP8, MMP9, MMRN1, MPO, MRC1, MST1, MTPN, MYH9, MYL1, MYL12B, MYL6, MYL9, NACA, NAP1L1, NCAM1, NEXN, NID1, NME2, NPM1, NRP1, NUCLEOLIN, OAF, OIT3, ORM1, ORM2, P4HB, PABPC1, PARK7, PARVB, PCBP1, PCK2, PCOLCE, PCSK9, PCYOX1, PDIA3, PDIA6, PDLIM1, PEBP1, PEPD, PF4, PF4V1, PFKP, PFN1, PGD, PGK1, PGLYRP2, PGM1, PHB1, PHB2, PHGDH, PI16, PIGR, PKM, PLEK, PLG, PLTP, PLXDC2, PNP, PON1, PON3, PPBP, PPIA, PPIB, PRDX1, PRDX2, PRDX3, PRDX5, PRDX6, PRG4, PRKCSH, PROC, PROCR, PROS1, PROZ, PRPF8, PRTN3, PSMA1, PSMA4, PSMA5, PSMA6, PSMA7, PSMB1, PSMB2, PSMB3, PSMB4, PTBP1, PTGDS, PTX3, PVR, PYGL, PZP, QSOX1, RAB11A, RAB27B, RAB7A, RAC2, RACK1, RAN, RAP1B, RARRES2, RBMX, RBP4, REG1A, RHOC, RNASE1, RNASE4, RNH1, RPL10A, RPL11, RPL12, RPL13, RPL14, RPL15, RPL18, RPL18A, RPL23A, RPL24, RPL26, RPL27A, RPL28, RPL29, RPL32, RPL4, RPL5, RPL6, RPL7, RPL7A, RPL8, RPL9, RPLP0, RPLP2, RPN1, RPS12, RPS13, RPS14, RPS15A, RPS16, RPS18, RPS19, RPS20, RPS23, RPS25, RPS26, RPS3, RPS3A, RPS4X, RPS6, RPS7, RPS8, RPS9, RPSA, RSU1, RUVBL2, S100A11, S100A12, S100A4, S100A6, S100A8, S100A9, SAA1, SAA2, SAA4, SAR1A, SELENBP1, SELENOP, SELL, SELP, SERPINA1, SERPINA10, SERPINA11, SERPINA3, SERPINA4, SERPINA5, SERPINA6, SERPINA7, SERPINB1, SERPINB3, SERPINB6, SERPINC1, SERPIND1, SERPINE1, SERPINF1, SERPINF2, SERPING1, SFTPB, SH3BGRL3, SHBG, SLC25A5, SLC3A2, SNRPD3, SOD1, SOD2, SOD3, SORD, SPARC, SPARCL1, SPEG, SPINK1, SPP1, SPP2, SRGN, SRSF1, SRSF3, ST13, STIP1, STOM, TAGLN2, TALDO1, TCP1, TF, TFRC, TGFBI, THBS1, THBS4, TIMP1, TKT, TLN1, TNC, TNXB, TPI1, TPM3, TPM4, TRIM28, TSKU, TTR, TUBA1B, TUBA4A, TUBB, TUBB1, TUBB4B, TXN, TYMP, UBB, UGP2, VASN, VASP, VCAM1, VCL, VCP, VDAC1, VDAC2, VIM, VNN1, VSIG4, VTN, VWF, WARS1, WDR1, YBX1, YWHAE, YWHAG, YWHAH, YWHAZ, ZYX
Column: 41467_2026_75748_MOESM5_ESM.xlsx-MOFA_top_features_20_percent-feature

Paper: PMC13507279
